Paper: PMC8065101
Source: Rummagene, which extracts columns of genes from supplementary tables. Genes are given as human symbols even where the study used another organism, and not in the table's order.

Column: 41523_2021_254_MOESM1_ESM.xlsx-PALB2_n_714-Gene_id
Caption: Supplementary Data 1
Genes (704): AAMP, ACADVL, ACIN1, ACP1, ACTB, ACTG1, ACTN4, ACTR1A, ACTR1B, ACTR3, ADAR, ADD1, ADH5, ADIPOR1, ADPGK, AGPAT3, AKAP8, ALKBH5, AMBRA1, ANAPC5, ANKLE2, ANP32A, ANXA11, ANXA5, ANXA6, AP2A1, AP2A2, AP2M1, AP3D1, APEX1, APH1A, API5, ARCN1, ARF1, ARF3, ARF4, ARFGAP2, ARHGAP1, ARHGDIA, ARHGEF7, ARIH2, ARL8B, ARLN, ARMH3, ARPC1A, ARPC2, ARPC5, ASCC2, ASNSD1, ASXL1, ATF4, ATF6B, ATG13, ATG9A, ATP1A1, ATP5F1A, ATP5F1B, ATP5MC3, ATP5PB, ATP6AP2, ATP6V1E1, ATPAF1, ATXN10, ATXN2L, ATXN7L3, B2M, BAG6, BAP1, BAZ1B, BFAR, BMS1, BRD2, BRD4, BRK1, BSDC1, C11orf58, C6orf89, C9orf78, CALM1, CALM2, CALM3, CALR, CAMKK2, CANX, CAP1, CAPN1, CAPZB, CBX3, CCNI, CCT3, CCT4, CCT7, CCT8, CD63, CD81, CDC16, CDC42, CDC42SE1, CDK5RAP2, CDK9, CELF1, CFL1, CHD3, CHD4, CHD8, CHMP3, CHMP4B, CHTOP, CIAO1, CIZ1, CLIC1, CLPTM1, CLSTN1, CNBP, CNOT12, CNOT9, CNPPD1, COPA, COPG1, COPS7A, COPZ1, COX7A2L, CPSF7, CRCP, CRTAP, CS, CSDE1, CSNK1D, CSNK1E, CTBP1, CTCF, CTDSP1, CTDSP2, CTNNA1, CTNNB1, CTNND1, CTSB, CUL3, CYB5R3, DAP3, DAZAP1, DAZAP2, DBNL, DCTD, DCTN1, DCTN2, DCTN5, DDB1, DDOST, DDX1, DDX17, DDX23, DDX24, DDX5, DGCR2, DGCR8, DHDDS, DHX8, DHX9, DIAPH1, DLST, DNAJA1, DNAJB1, DNAJC8, DNM2, DPF2, DSTN, DUSP3, DVL3, DYNC1H1, DYNLL1, ECPAS, EDC3, EEF1A1, EEF2, EFTUD2, EHD4, EI24, EIF1, EIF2AK1, EIF2B1, EIF2B5, EIF3D, EIF3I, EIF3J, EIF3L, EIF4A2, EIF4B, EIF4E2, EIF4EBP2, EIF4G1, EIF4G2, EIF4H, EIF5, EIF5B, ELAC2, ELAVL1, ELOVL1, EMC4, EPRS1, ERCC3, ERLEC1, ESYT1, ETF1, EWSR1, EXOSC10, FAM32A, FBRS, FBXO42, FBXO7, FBXW2, FKBP15, FKBP1A, FLII, FTH1, FUS, GANAB, GCN1, GDI2, GHITM, GLB1, GLG1, GNAI2, GNAS, GNB1, GNPDA1, GNS, GOLGA2, GOLGA3, GORASP1, GORASP2, GPBP1L1, GRIPAP1, GRSF1, GSN, GSPT1, GTF2F1, GTF3C2, H2AZ2, H3-3B, HADHA, HADHB, HARS1, HCFC1, HDAC3, HDAC7, HDGF, HDLBP, HEXB, HIF1AN, HK1, HMGB1, HMGN1, HNRNPA0, HNRNPA2B1, HNRNPA3, HNRNPC, HNRNPD, HNRNPDL, HNRNPF, HNRNPH1, HNRNPH3, HNRNPK, HNRNPL, HNRNPM, HNRNPR, HNRNPU, HNRNPUL1, HSP90AA1, HSP90AB1, HSP90B1, HSPA5, HSPA8, HSPA9, HSPD1, HUWE1, ICMT, IFNAR1, IFNGR2, ILF2, ILF3, ILRUN, IMMT, INTS14, IPO5, IPO9, IRF2BP2, ISCU, ISG20L2, IST1, ITM2B, IWS1, JOSD1, KCMF1, KCTD10, KDELR1, KDELR2, KDM1A, KDM5C, KHDRBS1, KHSRP, KIAA1191, KPNB1, LAMP1, LAPTM4A, LARP1, LARS1, LRP10, LRPPRC, LRRC41, LRRC47, LSM14A, LTA4H, LTAP1, MACROH2A1, MAEA, MAP4, MAPK14, MAPKAP1, MAPRE1, MARK3, MATR3, MAX, MBD1, MCL1, MDH1, MESD, METAP2, METTL9, MFF, MFN2, MICU1, MINK1, MKNK1, MKRN1, MLH1, MMADHC, MMS19, MOB1A, MPRIP, MPV17, MPZL1, MRFAP1, MRPL35, MRPL44, MRPL49, MT-ATP6, MT-CO1, MT-CO2, MT-CO3, MT-CYB, MT-ND1, MT-ND2, MT-ND3, MT-ND4, MT-ND5, MTA2, MTCH1, MTCH2, MYH9, MYL12A, MYL12B, MYO1C, NACA, NADK, NAGA, NAP1L1, NAP1L4, NCBP2, NCOA5, NDEL1, NDFIP1, NECAP2, NFX1, NFYC, NIBAN2, NMT1, NONO, NRBP1, NRDC, NRF1, NUCB1, NUCLEOLIN, NUDCD3, NUP188, NUP214, NUP62, NXF1, OAZ1, OAZ2, OCIAD1, OGA, OS9, OSBP, OTUD5, OXA1L, P4HB, PABPC1, PACS1, PAFAH1B1, PAFAH1B2, PAPOLA, PARP1, PCBP1, PCBP2, PCYT1A, PDIA3, PEA15, PEBP1, PEX26, PHC2, PI4KB, PIP5K1C, PITPNA, PKM, PKNOX1, PLEKHB2, PLRG1, PLXNB2, POLDIP3, POLE3, PPHLN1, PPM1G, PPP1CC, PPP1R11, PPP1R8, PPP2CA, PPP2R1A, PPP2R5C, PPP4R1, PPP5C, PPP6C, PPP6R1, PRKACA, PRKRA, PRMT2, PRPF19, PRPF38A, PRPF8, PRRC2A, PSAP, PSEN1, PSMC2, PSMD1, PSMD2, PSME3, PSMF1, PTBP1, PTCD3, PTGES3, PTMA, PTPA, PTPRA, PTTG1IP, PWP1, PYGO2, QRICH1, RAB10, RAB14, RAB1A, RAB35, RAB7A, RAC1, RACK1, RAD23B, RAF1, RALB, RAN, RANBP3, RARS1, RBM12, RBM14, RBM22, RBM23, RBM3, RBM39, RBMX, RCC2, RELA, RER1, RETREG2, RHOA, RIC8A, RNF10, RNF149, RNF185, RNF216, RNF4, RNF40, RNF41, RNPS1, RPA1, RPL10A, RPL15, RPL22, RPL3, RPL4, RPL5, RPL7L1, RPN1, RPN2, RPS11, RPS23, RPS4X, RPS8, RRAGA, RRAGC, RSL1D1, RTCB, RTN3, RTN4, SAFB, SAFB2, SAMD4B, SAR1A, SART3, SCAMP2, SCYL1, SDF4, SEC11A, SEC24C, SEC31A, SEC61A1, SELENOF, SELENON, SERBP1, SERINC3, SET, SF1, SF3A1, SF3A3, SF3B1, SF3B2, SFPQ, SH3GLB1, SHC1, SLC20A1, SLC25A3, SLC35A4, SLC35E1, SLC39A1, SMARCAL1, SMARCD1, SMG7, SMU1, SND1, SNRNP200, SNW1, SNX12, SNX17, SNX5, SPG21, SPTAN1, SRCAP, SRP14, SRP68, SRPRA, SRRM2, SRRT, SRSF1, SRSF2, SRSF3, SRSF4, SRSF5, SRSF6, SRSF7, SRSF9, SSR1, SSR2, SSR3, SSRP1, ST13, STAMBP, STARD7, STAT3, STAU1, STRN4, STT3A, STT3B, SUMO1, SUPT16H, SUPT7L, SURF4, SYVN1, SZRD1, TAOK2, TARDBP, TBC1D9B, TCTN3, TEX261, TFE3, TFG, THADA, THRAP3, TIAL1, TINF2, TLE5, TLN1, TM9SF2, TM9SF3, TM9SF4, TMBIM1, TMBIM6, TMED10, TMED2, TMEM109, TMEM127, TMEM214, TMEM230, TMEM248, TMEM43, TMEM50A, TMEM59, TNFRSF1A, TNIP1, TNPO2, TOMM20, TOMM70, TOR1A, TOX4, TPM3, TPM4, TPP1, TPT1, TRA2A, TRA2B, TRIM26, TRIM27, TRIP12, TRPC4AP, TSN, TSPAN14, TUBB, TUG1, TXLNA, TXNDC12, TXNDC15, U2AF2, UBA1, UBAC2, UBAP1, UBAP2L, UBB, UBC, UBE2D2, UBE2D3, UBE2G2, UBE2I, UBE2K, UBE2N, UBE2Q1, UBE2R2, UBQLN1, UBTF, UGGT1, UGP2, UNC45A, UNC50, UPF1, UQCRC2, USP39, USP4, USP7, VAMP3, VAPA, VASP, VCP, VDAC1, VHL, VPS11, VPS26C, VPS39, VTI1B, WAC, WASF2, WBP1L, WDR1, WDR33, WDR82, WIPI2, WTAP, XPO1, XPO6, XRCC5, XRCC6, YIPF4, YME1L1, YPEL5, YTHDC1, YTHDF2, YWHAB, YWHAE, YWHAG, YWHAH, YWHAQ, YWHAZ, YY1, ZBED1, ZC3H4, ZDHHC3, ZDHHC5, ZNF207, ZNF317, ZNF638

Column: 41523_2021_254_MOESM1_ESM.xlsx-BRCA2_n_1817-Gene_id
Caption: Supplementary Data 1
Genes (1795): A2M, AAAS, AAGAB, AAMP, AAR2, ABCF1, ABCF2, ABCF3, ABI1, ABR, ACAD9, ACADVL, ACIN1, ACLY, ACOT13, ACP1, ACTB, ACTG1, ACTN4, ACTR10, ACTR1A, ACTR1B, ACTR2, ACTR3, ADAR, ADCK2, ADD1, ADH5, ADIPOR1, ADNP, ADO, ADPGK, ADSL, AFTPH, AGO1, AGPAT1, AGPAT3, AHCY, AHCYL1, AHSA1, AIMP1, AK2, AK6, AKAP8, AKT1, AKT2, ALAD, ALDH18A1, ALDH9A1, ALDOA, ALG2, ALKBH5, AMBRA1, AMZ2, ANAPC13, ANAPC16, ANAPC5, ANAPC7, ANKLE2, ANKRD13A, ANP32A, ANP32B, ANXA11, ANXA2, ANXA4, ANXA5, ANXA6, ANXA7, AP1B1, AP1G1, AP2A1, AP2A2, AP2B1, AP2M1, AP3D1, AP3M1, APEX1, APH1A, API5, APLP2, APMAP, ARAP1, ARCN1, ARF1, ARF3, ARF4, ARF6, ARFGAP2, ARHGAP1, ARHGDIA, ARIH1, ARIH2, ARL1, ARL14EP, ARL2BP, ARL6IP1, ARL6IP5, ARL8A, ARL8B, ARLN, ARMC8, ARMH3, ARPC1A, ARPC2, ARPC3, ARPC5, ARPP19, ASB8, ASCC1, ASCC2, ASNSD1, ASXL1, ATF4, ATF6, ATF6B, ATF7, ATG12, ATG13, ATG3, ATG7, ATG9A, ATIC, ATL3, ATMIN, ATP1A1, ATP2A2, ATP2C1, ATP5F1A, ATP5F1B, ATP5F1C, ATP5MC2, ATP5MC3, ATP5PB, ATP5PD, ATP6AP1, ATP6AP2, ATP6V0E1, ATP6V1A, ATP6V1B2, ATP6V1C1, ATP6V1D, ATP6V1E1, ATP6V1G1, ATPAF1, ATRAID, ATXN10, ATXN2L, ATXN7L3, ATXN7L3B, AUP1, AZIN1, B2M, BAG6, BANF1, BAP1, BAZ1B, BAZ2A, BCAP31, BCCIP, BCL2L1, BCL2L13, BCL7B, BCLAF1, BET1L, BFAR, BLCAP, BLOC1S2, BLOC1S6, BMS1, BOD1, BPNT2, BRAP, BRD2, BRD4, BRD8, BRK1, BSDC1, BSG, BTBD1, BTBD10, BTF3, BTF3L4, BUB3, C11orf58, C14orf119, C2orf68, C5orf15, C6orf47, C6orf62, C6orf89, C9orf78, CAB39, CACUL1, CACYBP, CALCOCO1, CALCOCO2, CALM1, CALM2, CALM3, CALR, CALU, CAMKK2, CAMLG, CAND1, CANT1, CANX, CAP1, CAPN1, CAPNS1, CAPRIN1, CAPZA1, CAPZA2, CAPZB, CARS1, CASP2, CAST, CBX1, CBX3, CBX5, CC2D1B, CCDC43, CCDC92, CCDC97, CCNI, CCNY, CCT2, CCT3, CCT4, CCT5, CCT6A, CCT7, CCT8, CD151, CD276, CD2BP2, CD59, CD63, CD74, CD81, CD9, CDC16, CDC23, CDC27, CDC42, CDC42SE1, CDC5L, CDIPT, CDK16, CDK5RAP2, CDK9, CDS2, CDV3, CELF1, CEP63, CERS5, CFL1, CFLAR, CGGBP1, CHCHD2, CHD3, CHD4, CHD8, CHID1, CHMP3, CHMP4B, CHMP5, CHP1, CHPF2, CHTF8, CHTOP, CIAO1, CIAO2A, CIRSR, CISD2, CIZ1, CKAP5, CLIC1, CLK3, CLPTM1, CLPTM1L, CLSTN1, CLTA, CLTC, CMPK1, CMTR1, CNBP, CNDP2, CNIH1, CNOT1, CNOT10, CNOT11, CNOT12, CNOT2, CNOT8, CNOT9, CNP, CNPPD1, COA1, COA5, COLGALT1, COMMD7, COMMD9, COP1, COPA, COPB1, COPB2, COPG1, COPS2, COPS3, COPS4, COPS5, COPS6, COPS7A, COPS7B, COPS8, COPZ1, COX15, COX7A2L, COX7C, CPSF6, CPSF7, CRCP, CREB3, CREBL2, CREG1, CRK, CRKL, CRTAP, CRTC3, CS, CSDE1, CSE1L, CSNK1D, CSNK1E, CSNK2A1, CSRP1, CSTF1, CSTF3, CTBP1, CTCF, CTDNEP1, CTDSP1, CTDSP2, CTNNA1, CTNNB1, CTNND1, CTSA, CTSB, CTTN, CUL1, CUL3, CUL4B, CWF19L1, CYB5B, CYB5R3, CYRIB, CYTH1, DAD1, DAG1, DAP, DAP3, DAXX, DAZAP1, DAZAP2, DBNL, DCAF11, DCAF12, DCAF5, DCAF8, DCTD, DCTN1, DCTN2, DCTN5, DDB1, DDOST, DDR1, DDX1, DDX17, DDX18, DDX23, DDX24, DDX27, DDX3X, DDX41, DDX42, DDX46, DDX5, DDX50, DDX54, DDX56, DELE1, DENR, DERL1, DERL2, DGCR2, DGCR8, DHDDS, DHX15, DHX16, DHX30, DHX8, DHX9, DIAPH1, DIDO1, DKC1, DLD, DLGAP4, DLST, DMAC2, DNAJA1, DNAJA2, DNAJA3, DNAJB1, DNAJB11, DNAJB12, DNAJB6, DNAJC21, DNAJC5, DNAJC7, DNAJC8, DNASE2, DNM1L, DNM2, DNPEP, DNTTIP2, DPF2, DPH3, DPM1, DPP9, DR1, DROSHA, DSTN, DUSP3, DVL3, DYM, DYNC1H1, DYNLL1, DYNLL2, ECD, ECPAS, EDC3, EEF1A1, EEF2, EFCAB14, EFTUD2, EHD4, EI24, EIF1, EIF1AD, EIF1AX, EIF2A, EIF2AK1, EIF2B1, EIF2B5, EIF2D, EIF2S1, EIF2S2, EIF2S3, EIF3B, EIF3D, EIF3E, EIF3F, EIF3H, EIF3I, EIF3J, EIF3L, EIF3M, EIF4A2, EIF4A3, EIF4B, EIF4E2, EIF4EBP2, EIF4ENIF1, EIF4G1, EIF4G2, EIF4H, EIF5, EIF5A, EIF5B, ELAC2, ELAVL1, ELK1, ELMO2, ELMOD3, ELOA, ELOVL1, ELP1, EMC1, EMC3, EMC4, EMC7, ENOPH1, ENSA, EPRS1, ERCC3, ERGIC1, ERGIC3, ERH, ERLEC1, ERLIN1, ERP29, ERP44, ESD, ESYT1, ESYT2, ETF1, EWSR1, EXOC1, EXOC3, EXOC4, EXOSC10, EXOSC9, EXT2, EZR, FAF1, FAF2, FAM120A, FAM149B1, FAM204A, FAM20B, FAM219B, FAM220A, FAM32A, FARSB, FASTKD2, FBRS, FBXL5, FBXO22, FBXO42, FBXO7, FBXO9, FBXW2, FCF1, FEZ2, FH, FIP1L1, FKBP15, FKBP1A, FKBP8, FLII, FLOT1, FTH1, FTL, FUBP1, FUNDC2, FUS, FXR1, FXR2, G3BP1, GABARAPL2, GAK, GALNT1, GANAB, GAPDH, GART, GATC, GATD3, GBA1, GBF1, GCC1, GCN1, GDE1, GDI1, GDI2, GET3, GGA2, GGA3, GGCX, GGPS1, GHITM, GID8, GIGYF2, GINM1, GLB1, GLE1, GLG1, GLO1, GLOD4, GLT8D1, GLTP, GLUD1, GLUL, GMEB1, GMPR2, GNA11, GNAI2, GNAI3, GNAS, GNB1, GNL1, GNL2, GNL3, GNPAT, GNPDA1, GNPTG, GNS, GOLGA2, GOLGA3, GOLGB1, GORASP1, GORASP2, GOSR2, GOT2, GPBP1, GPBP1L1, GPN1, GPN2, GPN3, GPR107, GPR108, GRB2, GRHPR, GRINA, GRIPAP1, GRK2, GRN, GRSF1, GSK3A, GSN, GSPT1, GSTK1, GTF2B, GTF2F1, GTF2H1, GTF3C1, GTF3C2, GUCD1, GYG1, H2AZ2, H3-3B, HADH, HADHA, HADHB, HAPSTR1, HARS1, HARS2, HAT1, HAX1, HCFC1, HDAC1, HDAC3, HDAC6, HDAC7, HDGF, HDLBP, HECTD3, HERPUD2, HEXA, HEXB, HIF1AN, HINT1, HK1, HLA-C, HLA-E, HM13, HMG20A, HMGB1, HMGN1, HMGN2, HMGXB3, HNRNPA0, HNRNPA2B1, HNRNPA3, HNRNPAB, HNRNPC, HNRNPD, HNRNPDL, HNRNPF, HNRNPH1, HNRNPH3, HNRNPK, HNRNPL, HNRNPM, HNRNPR, HNRNPU, HNRNPUL1, HNRNPUL2, HPS4, HS1BP3, HSBP1, HSP90AA1, HSP90AB1, HSP90B1, HSPA4, HSPA5, HSPA8, HSPA9, HSPD1, HTATSF1, HUWE1, IAH1, IARS1, IARS2, ICMT, IDS, IFNAR1, IFNGR2, IFT52, IGFBP7, IK, ILF2, ILF3, ILRUN, IMMT, INO80, INPPL1, INTS14, INTS3, IP6K1, IPO13, IPO5, IPO8, IPO9, IQGAP1, IRF2BP2, ISCA1, ISCU, ISG20L2, IST1, ITM2B, IVNS1ABP, IWS1, JOSD1, JPT2, JTB, JUP, KANSL2, KANSL3, KARS1, KBTBD2, KCMF1, KCTD10, KCTD2, KCTD20, KDELR1, KDELR2, KDM1A, KDM2A, KDM2B, KDM5C, KDSR, KEAP1, KHDRBS1, KHSRP, KIAA0319L, KIAA0930, KIAA1191, KIF3B, KIFAP3, KLHL12, KPNA1, KPNA4, KPNA6, KPNB1, KTN1, LAMP1, LAMP2, LAP3, LAPTM4A, LARP1, LARP4B, LARP7, LARS1, LDB1, LDHA, LEMD2, LEPROT, LETMD1, LGMN, LITAF, LMAN2, LMAN2L, LMNA, LRCH3, LRP10, LRPPRC, LRRC41, LRRC47, LSG1, LSM14A, LSM14B, LTA4H, LTAP1, LUC7L2, LYRM2, MACO1, MACROH2A1, MAEA, MAGT1, MAN1B1, MAP1LC3B, MAP2K1, MAP4, MAP7D1, MAPK1, MAPK14, MAPK1IP1L, MAPK3, MAPKAP1, MAPKAPK2, MAPKAPK5, MAPRE1, MARCKSL1, MARK2, MARK3, MATR3, MAU2, MAX, MBD1, MBD2, MBD4, MBTPS1, MCFD2, MCL1, MCM3, MCMBP, MCRS1, MDH1, MDH2, MEAF6, MECP2, MED22, MED28, MED29, MED8, MESD, METAP1, METAP2, METTL13, METTL16, METTL9, MFAP1, MFF, MFN2, MFSD1, MGAT1, MGAT4B, MGRN1, MICU1, MIEF1, MIMS2, MINK1, MKKS, MKRN1, MKRN2, MLEC, MLF2, MLH1, MLX, MMADHC, MMS19, MOB1A, MOB3A, MOGS, MORF4L1, MORF4L2, MPHOSPH10, MPRIP, MPV17, MPZL1, MRFAP1, MRFAP1L1, MRM2, MRPL10, MRPL18, MRPL3, MRPL32, MRPL35, MRPL42, MRPL44, MRPL49, MRPS10, MRPS16, MRPS18B, MRPS22, MRPS27, MRPS35, MRRF, MRS2, MSH6, MT-ATP6, MT-CO1, MT-CO2, MT-CO3, MT-CYB, MT-ND1, MT-ND2, MT-ND3, MT-ND4, MT-ND5, MTA2, MTA3, MTCH1, MTCH2, MTDH, MTFR1L, MTHFD1, MTIF2, MTMR14, MTX2, MUL1, MYD88, MYH9, MYL12A, MYL12B, MYL6, MYO1C, MYO9B, N4BP1, NAA15, NAA50, NACA, NADK, NAGA, NAGK, NAP1L1, NAP1L4, NAPA, NARS1, NAT10, NBAS, NBR1, NCBP2, NCOA5, NCSTN, NDEL1, NDFIP1, NDRG3, NDST1, NDUFA10, NDUFA5, NDUFB5, NDUFS1, NDUFS2, NECAP2, NEK9, NELFB, NELFCD, NEU1, NFATC2IP, NFE2L1, NFKBIA, NFX1, NFYB, NFYC, NHSL3, NIBAN2, NIF3L1, NIFK, NKIRAS2, NMT1, NOA1, NOAZFP, NOL6, NOL8, NOLC1, NONO, NOP14, NOP58, NPEPPS, NPLOC4, NPM1, NR1H2, NRBP1, NRDC, NRF1, NSA2, NSF, NSFL1C, NSUN2, NUB1, NUCB1, NUCKS1, NUCLEOLIN, NUDCD2, NUDCD3, NUDT3, NUP133, NUP188, NUP214, NUP43, NUP50, NUP62, NUP88, NUP98, NXF1, OAZ1, OAZ2, OCIAD1, ODF2, OGA, OGDH, OGFOD1, OGG1, OLA1, OS9, OSBP, OSBPL2, OSER1, OST4, OSTC, OTUD5, OXA1L, P4HB, PA2G4, PABPC1, PABPC4, PACS1, PAF1, PAFAH1B1, PAFAH1B2, PAICS, PAIP2, PAK2, PANK2, PAPOLA, PARK7, PARL, PARN, PARP1, PARVA, PBX2, PBXIP1, PCBP1, PCBP2, PCIF1, PCMT1, PCNP, PCYT1A, PDCD11, PDCD2, PDCD6, PDCD6IP, PDHB, PDIA3, PDIA4, PDS5A, PEA15, PEBP1, PEF1, PELO, PEX11B, PEX19, PEX26, PFDN1, PFDN5, PFN1, PGK1, PGRMC2, PHACTR4, PHAX, PHB2, PHC2, PHF13, PHF21A, PHF23, PI4K2A, PI4KA, PI4KB, PICALM, PIGT, PIP4K2C, PIP4P1, PIP5K1C, PITHD1, PITPNA, PITRM1, PKM, PKNOX1, PLCG1, PLD3, PLEKHB2, PLEKHM2, PLRG1, PLXNB2, PMPCB, PNN, PNO1, POFUT1, POFUT4, POGK, POLDIP3, POLE3, POLR1A, POLR2C, POLR3E, POMGNT1, PPCS, PPHLN1, PPIA, PPIB, PPIG, PPIL2, PPM1A, PPM1G, PPP1CA, PPP1CC, PPP1R10, PPP1R11, PPP1R7, PPP1R8, PPP2CA, PPP2R1A, PPP2R5C, PPP2R5D, PPP2R5E, PPP3CB, PPP3R1, PPP4R1, PPP4R3A, PPP5C, PPP6C, PPP6R1, PPP6R3, PPT1, PRCC, PRCP, PRDM4, PRDX1, PRDX3, PRDX6, PREB, PRKACA, PRKAG1, PRKAR1A, PRKCSH, PRKRA, PRMT2, PRPF19, PRPF38A, PRPF4, PRPF40A, PRPF6, PRPF8, PRRC2A, PSAP, PSD4, PSEN1, PSMA3, PSMA4, PSMA5, PSMA7, PSMB1, PSMB2, PSMB4, PSMB7, PSMC2, PSMC3, PSMC4, PSMD1, PSMD10, PSMD11, PSMD13, PSMD14, PSMD2, PSMD4, PSMD6, PSMD8, PSME1, PSME3, PSME3IP1, PSMF1, PSMG2, PSPC1, PTBP1, PTBP3, PTCD3, PTGES3, PTK2, PTMA, PTP4A2, PTPA, PTPN9, PTPRA, PTTG1IP, PUM2, PURB, PWP1, PYGO2, QRICH1, R3HCC1L, R3HDM2, RAB10, RAB11A, RAB14, RAB1A, RAB1B, RAB21, RAB22A, RAB2A, RAB35, RAB5A, RAB5C, RAB7A, RAB8A, RABGAP1, RABGGTB, RAC1, RACK1, RAD23B, RAE1, RAF1, RALA, RALB, RALGDS, RALY, RAN, RANBP3, RAP1A, RAPGEF1, RARS1, RARS2, RBBP5, RBBP6, RBM10, RBM12, RBM14, RBM18, RBM19, RBM22, RBM23, RBM3, RBM39, RBM4B, RBM5, RBM6, RBMX, RBPJ, RBSN, RCC2, RDH11, RDH14, REEP5, RELA, REPIN1, RER1, RETREG2, RETREG3, RFC1, RGL2, RHOA, RIC8A, RIPK1, RMC1, RMDN1, RMDN3, RMND5B, RMP64, RNF10, RNF114, RNF13, RNF130, RNF14, RNF149, RNF167, RNF185, RNF187, RNF20, RNF213, RNF216, RNF34, RNF4, RNF40, RNF41, RNF7, RNH1, RNMT, RNPEP, RNPS1, RPA1, RPA2, RPL10, RPL10A, RPL11, RPL13, RPL15, RPL18, RPL22, RPL27, RPL28, RPL3, RPL30, RPL31, RPL32, RPL35A, RPL37A, RPL4, RPL5, RPL7L1, RPL8, RPLP0, RPLP1, RPN1, RPN2, RPP14, RPS11, RPS13, RPS14, RPS16, RPS18, RPS2, RPS23, RPS24, RPS4X, RPS5, RPS6, RPS8, RPS9, RRAGA, RRAGC, RRM1, RSL1D1, RSL24D1, RSRC2, RTCB, RTF1, RTF2, RTN3, RTN4, RTRAF, RUBCN, RUFY1, RXRB, S100PBP, SAE1, SAFB, SAFB2, SAMD4B, SAP18, SAP30L, SAR1A, SAR1B, SARAF, SART3, SBDS, SCAMP2, SCAMP3, SCARB2, SCFD1, SCYL1, SDAD1, SDCCAG8, SDF4, SDHA, SDHB, SDHC, SEC11A, SEC13, SEC24C, SEC31A, SEC61A1, SEC62, SECISBP2, SELENOF, SELENON, SELENOS, SELENOT, SENP5, SEPHS2, SERBP1, SERF2, SERINC3, SERP1, SET, SETD3, SF1, SF3A1, SF3A3, SF3B1, SF3B2, SF3B3, SF3B4, SFPQ, SFSWAP, SGPL1, SH3GLB1, SHC1, SHISA5, SIN3A, SIRT2, SKIC2, SKIC8, SKP1, SLC11A2, SLC15A4, SLC20A1, SLC25A17, SLC25A3, SLC25A39, SLC25A44, SLC25A5, SLC25A6, SLC30A9, SLC35A4, SLC35E1, SLC35H1, SLC38A10, SLC39A1, SLC39A7, SLC39A9, SLC3A2, SLC44A1, SLC44A2, SLC4A1AP, SLC61A1, SLTM, SLU7, SMAD2, SMAP2, SMARCA4, SMARCA5, SMARCAL1, SMARCD1, SMG5, SMG6, SMG7, SMU1, SMYD5, SNAP47, SND1, SNIP1, SNRNP200, SNRNP27, SNRNP40, SNRNP70, SNU13, SNW1, SNX1, SNX11, SNX12, SNX14, SNX17, SNX2, SNX3, SNX5, SOD1, SON, SP1, SPCS1, SPCS3, SPECC1L, SPG21, SPINT2, SPPL3, SPRYD3, SPTAN1, SQSTM1, SRCAP, SRP14, SRP54, SRP68, SRP72, SRP9, SRPRA, SRRD, SRRM1, SRRM2, SRRT, SRSF1, SRSF2, SRSF3, SRSF4, SRSF5, SRSF6, SRSF7, SRSF9, SS18, SSB, SSR1, SSR2, SSR3, SSRP1, ST13, STAMBP, STARD3NL, STARD7, STAT2, STAT3, STAU1, STIP1, STK24, STK25, STRAP, STRN4, STT3A, STT3B, STX12, STX16, STX6, SUCLG1, SUDS3, SUGT1, SUMF2, SUMO1, SUMO2, SUMO3, SUPT16H, SUPT4H1, SUPT5H, SUPT7L, SURF4, SYF2, SYNCRIP, SYNGR2, SYS1, SYVN1, SZRD1, TADA3, TAF7, TAF8, TAGLN2, TAOK2, TAPBP, TARDBP, TARS1, TAX1BP1, TBC1D10B, TBC1D15, TBC1D20, TBC1D9B, TBCD, TBL2, TCF25, TCP1, TCTN3, TDP2, TERF2IP, TEX261, TFE3, TFG, TGFBRAP1, TGIF1, TGOLN2, THADA, THRAP3, THUMPD3, TIAL1, TIMM10B, TIMM17A, TIMMDC1, TINF2, TLE5, TLN1, TM2D3, TM9SF2, TM9SF3, TM9SF4, TMBIM1, TMBIM6, TMCO1, TMED10, TMED2, TMED4, TMED9, TMEM106C, TMEM109, TMEM127, TMEM131, TMEM14C, TMEM165, TMEM167A, TMEM167B, TMEM183A, TMEM203, TMEM214, TMEM230, TMEM248, TMEM259, TMEM43, TMEM50A, TMEM59, TMEM87A, TMEM9, TMEM9B, TMPO, TMSB4X, TMUB2, TMX2, TNFRSF1A, TNIP1, TNPO2, TOMM20, TOMM70, TOP2B, TOP3A, TOR1A, TOR1AIP2, TOR3A, TOX4, TP53RK, TPD52L2, TPGS2, TPI1, TPM3, TPM4, TPP1, TPRG1L, TPT1, TRA2A, TRA2B, TRAFD1, TRAPPC3, TRIM26, TRIM27, TRIM28, TRIM8, TRIP12, TRIP4, TRPC4AP, TSC2, TSC22D1, TSG101, TSN, TSPAN14, TSPAN17, TSPAN3, TSR2, TTC1, TTC3, TTC31, TTI1, TUBA1B, TUBB, TUBB4B, TUBGCP2, TUFM, TUG1, TXLNA, TXNDC11, TXNDC12, TXNDC15, TXNDC9, TXNL1, TYK2, TYW1, U2AF1, U2AF2, U2SURP, UBA1, UBA2, UBA52, UBAC2, UBAP1, UBAP2L, UBB, UBC, UBE2A, UBE2B, UBE2D2, UBE2D3, UBE2E1, UBE2G1, UBE2G2, UBE2H, UBE2I, UBE2J1, UBE2K, UBE2L3, UBE2N, UBE2Q1, UBE2R2, UBE2Z, UBE3B, UBE3C, UBFD1, UBL4A, UBN1, UBQLN1, UBTF, UFC1, UFSP2, UGGT1, UGP2, UIMC1, UMPS, UNC45A, UNC50, UNG, UPF1, UQCC1, UQCRC2, URGCP, USF2, USP10, USP15, USP39, USP4, USP47, USP48, USP5, USP7, USP9X, UTP3, UTP6, UXS1, VAMP3, VAPA, VARS2, VASP, VAT1, VBP1, VCP, VDAC1, VHL, VIM, VIPAS39, VKORC1L1, VMA21, VMA22, VPS11, VPS25, VPS26A, VPS26B, VPS26C, VPS29, VPS33A, VPS35, VPS39, VPS41, VPS45, VPS52, VPS53, VPS8, VRK3, VTA1, VTI1B, WAC, WASF2, WBP1L, WBP2, WDR1, WDR26, WDR33, WDR45B, WDR48, WDR55, WDR73, WDR82, WDTC1, WIPI2, WSB2, WTAP, XPNPEP1, XPO1, XPO6, XPOT, XRCC5, XRCC6, XRN2, YIPF3, YIPF4, YIPF5, YKT6, YME1L1, YPEL5, YTHDC1, YTHDF1, YTHDF2, YWHAB, YWHAE, YWHAG, YWHAH, YWHAQ, YWHAZ, YY1, YY1AP1, ZBED5, ZBTB4, ZBTB7A, ZC3H11A, ZC3H15, ZC3H4, ZC3HAV1, ZCRB1, ZDHHC3, ZDHHC5, ZDHHC6, ZDHHC7, ZER1, ZFAND3, ZFAND5, ZFAND6, ZFP91, ZMAT2, ZMPSTE24, ZMYM4, ZNF207, ZNF263, ZNF317, ZNF384, ZNF592, ZNF638, ZNF664, ZNFX1, ZRANB1
